Source: Rummagene, which extracts columns of genes from supplementary tables. Genes are given as human symbols even where the study used another organism, and not in the table's order.

Genes (8): IL10 CXCL8 IL4 IL37 CX3CR1 TNF IL6 IL38
Column: v1.xml-Additional_Table_1-Unnamed_1

Paper: PMC13557674
